Paper: PMC10964567
Source: Rummagene, which extracts columns of genes from supplementary tables. Genes are given as human symbols even where the study used another organism, and not in the table's order.

Column: 13293_2024_Article_602.nxml-Table_2-Candidate_gene
Genes (8): JMJD1C, ALOX5, PCSK9, KHDRBS2, SLCO1B3, APOB, NOS1, PRKAG2

Column: 13293_2024_602_MOESM2_ESM.xlsx-TableS4c-genesymbol
Genes (221): INSIG1, TMEM179B, SLC40A1, GGTA1, PBX4, SAMD14, ITGB5, MGLL, WASHC2C, PF4V1, VWF, NT5M, RASSF4, CHST8, YJEFN3, INCENP, FKBP8, CDR2L, CACNA1I, CTTN, TMEM258, ZNF85, NRGN, HGD, PAQR8, TMEM161A, TST, CMTM5, FRMD3, FDFT1, SCD, ALAS2, UQCC3, MTURN, GMIP, IST1, CPSF7, RAB23, JMJD1C, RAMP3, ABCC3, SPOCD1, MPIG6B, ZNF682, REX1BD, RPA1, SLC25A42, SREBF2, ACACA, HNRNPUL2, ANO6, KLHL26, MYRF, BMP6, APOB, MED7, HYDIN, TM6SF2, PMFBP1, FADS1, LDLR, RFXANK, ZFAND4, GUCY1B1, TXNL4B, ATXN1L, FADS3, PTGS1, SDC1, MAU2, VSIG2, ALOX5, LDAH, DHCR24, ZNF101, TDRD15, BORCS8-MEF2B, GOLT1B, ZNF22, ODAD4, ATP13A1, RPL15, UBB, MEIS1, B3GAT3, ITGB3, OST4, AGAP6, PROS1, OR13A1, TREML1, ZNF23, NCAN, SEPTIN4, PGA4, OXTR, VEZF1, MYL9, RAB3IL1, ADO, KSR2, GANAB, CLU, DHODH, DHX38, RGS18, TLN1, ASRGL1, IRX3, PARD3, ZNF506, CD151, SPINT1, CLEC1B, KHDRBS2, PKHD1L1, PHLPP2, SYT7, SH3BGRL2, RBM38, TRIM41, CERS1, SUGP2, CTDSPL, DSC1, ABCA1, IQCN, SLX4, AMD1, PYROXD1, ELOVL7, GDF7, SELP, PHF19, ABLIM3, TSPAN9, CMTR2, DAGLA, BEST1, MYLK, ENKUR, FEN1, CA1, GUCY1A1, BAMBI, FTH1, NR2C2AP, FADS2, MFAP3L, PRKAR2B, PGA5, C1orf87, ADORA1, RBPMS2, EEF1G, TMEM59, SUGP1, AGAP4, PDLIM1, C1orf198, VDAC3, CNST, ZFHX3, CFAP161, DNM3, RSPH9, CYB5R1, H2BC9, PRKAG2, AHNAK, NENF, TSC22D1, HAPLN4, BORCS8, PPBP, RUNDC3A, SEPTIN5, PTPRF, SMIM5, ZNF385D, MARCHF8, HPR, ZNF19, ZNF93, WASF3, PKD1L3, GATAD2A, AQP10, TMEM40, LRRC25, INTS5, AP1G1, CXCL5, NRBF2, MEF2B, NDUFA13, HP, SMOX, NCOA4, LPAR2, MYEOV, TUT1, VPS37C, MAP3K7CL, SLC24A3, ITGA2B, TMEM59L, BEND2, REEP3, F13A1, TIMM23, RAB6B, TMEM132A, TNFSF4, CAV2, ODC1, DDB1, CAVIN2, MMRN1, IGFBP2, SQLE

Column: 13293_2024_602_MOESM2_ESM.xlsx-TableS4d-genename
Genes (65): KHDRBS2, SLCO1B3, MARCHF8, JMJD1C, SLCO1B1, KSR2, ZNF821, GATAD2A, IST1, RFXANK, NR2C2AP, WASHC2C, PRKAG2, FADS1, YJEFN3, FADS3, BSND, TMEM161A, TXNL4B, AGAP4, HP, MAU2, DHX38, BORCS8-MEF2B, FTH1, CIMAP2, ZFAND4, SUGP1, MYRF, SLC25A42, NCAN, PMFBP1, PKD1L3, GALNTL5, APOB, TDRD15, TMEM258, DHCR24, TTC22, FADS2, ARMC6, FEN1, TSSK6, NDUFA13, RAB3IL1, REEP3, TM6SF2, DHODH, DAGLA, BEST1, ATXN1L, SYT7, USP24, NOS1, MEF2B, BORCS8, HAPLN4, SLCO1C1, PCSK9, TMEM61, ALOX5, LDAH, SUGP2, RHEB, HPR

Column: 13293_2024_602_MOESM2_ESM.xlsx-TableS4d-ensg
Genes (62): REEP3, DAGLA, NR2C2AP, MARCHF8, NCAN, JMJD1C, NDUFA13, HPR, DHCR24, ARMC6, SLCO1B1, AGAP4, PCSK9, TDRD15, TTC22, BSND, RHEB, YJEFN3, HP, RFXANK, GATAD2A, PMFBP1, SLC25A42, SYT7, FTH1, BORCS8, FEN1, SLCO1B3, IST1, KHDRBS2, DHX38, SUGP2, PRKAG2, SUGP1, GALNTL5, APOB, SLCO1C1, CIMAP2, TMEM61, TSSK6, ALOX5, FADS3, USP24, KSR2, RAB3IL1, TXNL4B, FADS2, ZFAND4, DHODH, TMEM258, TMEM161A, ATXN1L, HAPLN4, NOS1, BEST1, LDAH, WASHC2C, MYRF, ZNF821, FADS1, TM6SF2, MAU2

Column: 13293_2024_602_MOESM2_ESM.xlsx-TableS6a-candidateGene; 13293_2024_602_MOESM2_ESM.xlsx-TableS7a-gene; 13293_2024_602_MOESM2_ESM.xlsx-TableS7c-gene
Genes (9): TM6SF2, JMJD1C, APOB, ALOX5, FADS1, PCSK9, PRKAG2, KHDRBS2, SLCO1B3

Column: 13293_2024_602_MOESM2_ESM.xlsx-TableS7b-trait2_gene
Genes (97): DDB1, FADS3, MAU2, SLC25A42, ZNF682, NCOA4, SLCO1B1, EEF1G, CPSF7, REX1BD, RHEB, ADO, YJEFN3, PYROXD1, GMIP, OR13A1, GANAB, ZNF22, TDRD15, WASHC2C, GOLT1B, TMEM179B, TMEM161A, TMEM61, GALNTL5, SYT7, NRBF2, SUGP1, NCAN, LRRC25, APOB, TMEM59L, TMEM132A, ATP13A1, MEF2B, ZNF101, ZNF93, CERS1, DHCR24, TMEM59, RASSF4, USP24, PDE3A, FADS1, VPS37C, TIMM23, PBX4, LPAR2, REEP3, IQCN, GDF7, GATAD2A, NR2C2AP, MARCHF8, RFXANK, FTH1, ARMC6, SLCO1B3, JMJD1C, ALOX5, PGA5, SDC1, CIMAP2, INTS5, TMEM258, BEST1, MYRF, TTC22, ZFAND4, SUGP2, AHNAK, TM6SF2, SLCO1C1, BSND, INCENP, KHDRBS2, KLHL26, DAGLA, FADS2, NDUFA13, TSSK6, PRKAG2, FEN1, TUT1, AGAP4, BORCS8, ZNF506, FKBP8, ASRGL1, UQCC3, B3GAT3, PGA4, HNRNPUL2, HAPLN4, PCSK9, RAB3IL1, LDAH
